Paper: PMC10006220
Gene lists read by software from the paper's tables and supplementary files (Rummagene). Names were converted to human gene symbols, whatever the organism studied; row order is not kept.

Column: 41598_2023_Article_30758.nxml--Dependent_variable; 41598_2023_Article_30758.nxml--Dependent_Variable
Caption: equations, the most effective prediction of eyebrow morphology was identified in Tables 1 and **2**  Regression equations developed from the measurements in femalesL12L14L17L26L27L28L18L19L20L21L22L23L24L25
Genes (9): RPL14, RPL24, RPL27, RPL28, RPL23, RPL26, RPL21, RPL22, RPL18
